Paper: PMC11149180
Gene lists read by software from the paper's tables and supplementary files (Rummagene). Names were converted to human gene symbols, whatever the organism studied; row order is not kept.

Column: 12906_2024_Article_4502.nxml-Table_3-Gene_name
Genes (8): HNRNPH1 PARK7 PRDX2 PPIA SERPINB5 RACK1 PGAM1 LDHB
